Paper: PMC12580880 (part 20 of 20)
Source: Rummagene, which extracts columns of genes from supplementary tables. Genes are given as human symbols even where the study used another organism, and not in the table's order.

Column: CAS-116-3066-s009.xlsx-Mast_UTDA_genes-STAD
Genes (181): ANLN APOBEC3B ARHGAP11A ASF1B ASPM ATAD2 ATAD5 AURKA AURKB BIRC5 BLM BRCA2 BRIP1 BUB1 BUB1B C5orf34 CCDC34 CCNA2 CCNB1 CCNB2 CCNE1 CCNF CDC20 CDC25A CDC25C CDC45 CDC6 CDCA2 CDCA5 CDCA7 CDCA8 CDK1 CDKN3 CDT1 CENPA CENPE CENPF CENPH CENPI CENPK CENPL CENPM CENPU CENPW CEP55 CHAF1B CHEK1 CIP2A CKAP2 CKAP2L CKS2 CLSPN DDIAS DEPDC1 DEPDC1B DIAPH3 DLGAP5 DTL E2F1 E2F2 E2F7 ECT2 EME1 ERCC6L ESCO2 EXO1 FAM111B FANCA FANCB FANCI FEN1 FOXM1 GINS1 GINS2 GINS4 GPR19 GTSE1 H2AX H3C8 HASPIN HELLS HJURP HMMR HROB IQGAP3 KIF11 KIF14 KIF15 KIF18A KIF18B KIF20A KIF20B KIF23 KIF24 KIF2C KIF4A KIFC1 KNL1 KREMEN2 LMNB1 MAD2L1 MCM10 MCM2 MCM4 MELK MESP2 MKI67 MND1 MTFR2 MYBL2 NCAPG NCAPH NDC80 NEIL3 NEK2 NUF2 NUSAP1 OIP5 ORC1 ORC6 PARPBP PBK PCLAF PCNA PIMREG PKMYT1 PLK1 PLK4 POLE2 POLQ PRC1 PRR11 PTTG1 RACGAP1 RAD51 RAD51AP1 RAD54L RDM1 RECQL4 RFC3 RIBC2 RMI2 RRM2 RUMY1 RUMY2 RUMY3 RUMY4 SAPCD2 SGO1 SGO2 SHCBP1 SKA1 SKA3 SMC1B SMC2 SPAG5 SPC24 SPC25 STIL TACC3 TEDC2 TICRR TK1 TOP2A TP73 TPX2 TRIP13 TROAP TTK TYMS UBE2C UBE2T UHRF1 WDHD1 WDR62 XRCC2 ZNF367 ZNF695 ZNF724 ZWILCH ZWINT

Column: CAS-116-3066-s009.xlsx-Mast_UTDA_genes-LIHC
Genes (180): ANLN APOBEC3B ARHGAP11A ARHGAP11B ASF1B ASPM ATAD2 AURKA AURKB BIRC5 BLM BRIP1 BUB1 BUB1B C5orf34 CCDC34 CCNA2 CCNB1 CCNB2 CCNE1 CCNE2 CCNF CDC20 CDC25A CDC25C CDC45 CDC6 CDCA2 CDCA3 CDCA5 CDCA7 CDCA8 CDK1 CDKN3 CDT1 CENPA CENPE CENPF CENPH CENPI CENPK CENPL CENPM CENPU CENPW CEP55 CHAF1A CHAF1B CIP2A CKAP2L CLSPN DDIAS DEPDC1 DEPDC1B DIAPH3 DLGAP5 DTL E2F1 E2F2 E2F7 E2F8 ECT2 EME1 ERCC6L ESCO2 EXO1 EZH2 FAM111B FANCB FANCD2 FANCI FEN1 FOXM1 GINS1 GINS2 GINS4 GMNN GPR19 GTSE1 H3C8 HASPIN HELLS HJURP HMMR HROB IQGAP3 KIF11 KIF14 KIF15 KIF18A KIF18B KIF20A KIF2C KIF4A KIFC1 KREMEN2 LMNB1 MAD2L1 MCM10 MCM2 MCM4 MCM5 MCM6 MELK MESP2 MKI67 MND1 MTFR2 MYBL2 NCAPG NCAPH NDC80 NEIL3 NEK2 NUF2 NUSAP1 OIP5 ORC1 ORC6 PAQR4 PARPBP PBK PCLAF PIF1 PIMREG PKMYT1 PLK1 PLK4 POLE2 POLQ PRC1 PRR11 PTTG1 RACGAP1 RAD51 RAD51AP1 RAD54L RDM1 RECQL4 RFC4 RIBC2 RMI2 RRM2 RUMY1 RUMY2 RUMY3 RUMY4 SAPCD2 SGO1 SGO2 SKA1 SKA3 SMC1B SPC24 SPC25 STIL STMN1 TACC3 TCF19 TEDC2 TICRR TK1 TLCD3B TOP2A TP73 TPX2 TRAIP TRIP13 TROAP TTK TYMS UBE2C UBE2T UHRF1 WDHD1 WDR62 WDR76 XRCC2 ZNF695 ZWINT

Column: CAS-116-3066-s009.xlsx-Mast_UTDA_genes-LUAD
Genes (178): ANLN APOBEC3B ARHGAP11A ASF1B ASPM ATAD2 AURKA AURKB BIRC5 BLM BRIP1 BUB1 BUB1B C5orf34 CCDC34 CCNA2 CCNB1 CCNB2 CCNE1 CCNE2 CCNF CDC20 CDC25A CDC25C CDC45 CDC6 CDCA2 CDCA3 CDCA4 CDCA5 CDCA7 CDCA8 CDK1 CDKN3 CDT1 CENPA CENPE CENPF CENPH CENPI CENPK CENPL CENPM CENPU CENPW CEP55 CHAF1B CHEK1 CIP2A CKAP2 CKAP2L CKS2 CLSPN DDIAS DEPDC1 DEPDC1B DLGAP5 DTL E2F1 E2F7 E2F8 ECT2 EME1 ERCC6L ESCO2 ESPL1 EXO1 FAM111B FANCB FANCI FEN1 FOXM1 GINS1 GINS2 GINS4 GPR19 GTSE1 H3C8 HELLS HJURP HMMR HROB IQGAP3 ITGB4 KIF11 KIF14 KIF15 KIF18A KIF18B KIF20A KIF20B KIF23 KIF2C KIF4A KIFC1 KNL1 KREMEN2 LMNB1 MAD2L1 MCM10 MCM2 MCM4 MELK MESP2 MIS18A MKI67 MND1 MTFR2 MYBL2 NCAPG NCAPG2 NCAPH NDC80 NEIL3 NEK2 NUF2 NUSAP1 OIP5 ORC1 ORC6 PARPBP PBK PCLAF PCNA PIMREG PKMYT1 PLK1 PLK4 POC1A POLE2 POLQ PRC1 PRR11 PTTG1 RACGAP1 RAD51 RAD51AP1 RAD54L RDM1 RECQL4 RFC4 RHNO1 RMI2 RRM2 RUMY2 RUMY3 RUMY4 SAPCD2 SGO1 SGO2 SHCBP1 SKA1 SKA3 SMC1B SPAG5 SPC24 SPC25 STIL STMN1 TEDC2 TICRR TK1 TOP2A TPX2 TRAIP TRIP13 TROAP TTK TYMS UBE2C UBE2T UHRF1 WDHD1 WDR62 XRCC2 ZNF695 ZNF724 ZWINT

Column: CAS-116-3066-s009.xlsx-Mast_UTDA_genes-GBM
Genes (179): APOBEC3B ARHGAP11A ARHGAP11B ASF1B ASPM AURKA AURKB BATF BIRC5 BLM BRCA2 BRIP1 BUB1 BUB1B C4orf46 CAPG CCDC15 CCNA2 CCNB1 CCNB2 CCNE2 CDC20 CDC25A CDC25C CDC45 CDC6 CDCA2 CDCA4 CDCA5 CDCA7 CDCA8 CDK1 CDKN3 CDT1 CENPA CENPE CENPF CENPH CENPI CENPK CENPL CENPM CENPU CENPW CEP55 CHEK1 CHEK2 CKAP2 CKAP2L CKS2 CLSPN DDIAS DEPDC1 DEPDC1B DIAPH3 DLGAP5 DTL E2F2 E2F7 E2F8 ECT2 EME1 ERCC6L ESCO2 ESPL1 EXO1 EZH2 FAM111B FANCB FANCD2 FANCI FOXM1 GINS1 GINS2 GINS4 GTSE1 H3C8 HASPIN HELLS HJURP HMMR HROB IQGAP3 KIF11 KIF14 KIF15 KIF18A KIF18B KIF20A KIF20B KIF23 KIF2C KIF4A KIFC1 KNL1 KNTC1 LMNB1 MAD2L1 MCM10 MCM2 MCM3 MCM4 MCM5 MCM6 MELK MKI67 MND1 MTFR2 MYBL2 NCAPG NCAPG2 NCAPH NDC80 NEIL3 NEK2 NUF2 NUSAP1 OIP5 ORC1 PARPBP PBK PCLAF PCNA PIMREG PKMYT1 PLK1 PLK4 POC1A POLD1 POLE2 POLQ PRC1 PRR11 PTPN7 PTTG1 RACGAP1 RAD18 RAD51 RAD51AP1 RDM1 RFC3 RFWD3 RHOH RRM1 RRM2 RUMY2 RUMY3 RUMY4 SGO1 SGO2 SHCBP1 SKA1 SKA3 SMC2 SMC4 SPC24 SPC25 STIL TACC3 TCF19 TICRR TK1 TOP2A TP73 TPX2 TRAIP TRIP13 TROAP TTK TYMS UBE2C UHRF1 WDHD1 WDR62 WDR76 XRCC2 ZNF367 ZNF724 ZWINT

Column: CAS-116-3066-s009.xlsx-Mast_UTDA_genes-ACC
Genes (164): ANLN APOBEC3B ARHGAP11A ASF1B ASPM AURKA AURKB BIRC5 BLM BRCA2 BRIP1 BUB1 BUB1B C5orf34 CCDC150 CCNA2 CCNB1 CCNB2 CCNE1 CCNF CDC20 CDC25A CDC25C CDC45 CDC6 CDCA2 CDCA3 CDCA4 CDCA5 CDCA7 CDCA8 CDK1 CDKN3 CDT1 CENPA CENPE CENPF CENPH CENPI CENPK CENPM CENPU CENPW CEP55 CHAF1B CHEK1 CKAP2L CKS2 DDIAS DEPDC1 DEPDC1B DIAPH3 DLGAP5 DTL E2F1 E2F2 E2F7 E2F8 ERCC6L ESCO2 ESPL1 EXO1 FAM111B FANCA FANCB FOXM1 GINS1 GINS2 GINS4 GMNN GTSE1 H3C8 HASPIN HELLS HJURP HMMR HROB IQGAP3 KIF11 KIF14 KIF15 KIF18A KIF18B KIF20A KIF20B KIF2C KIF4A KIFC1 KNL1 KREMEN2 LMNB1 MAD2L1 MCM10 MCM2 MELK MESP2 MKI67 MND1 MTFR2 MYBL2 NCAPG NCAPH NDC80 NEIL3 NEK2 NUF2 ORC6 PAQR4 PARPBP PBK PCLAF PIMREG PKMYT1 PLK1 PLK4 POLQ PRC1 PRR11 PTTG1 RACGAP1 RAD51 RAD51AP1 RAD54L RDM1 RECQL4 RHNO1 RIBC2 RMI2 RRM2 RUMY2 RUMY3 RUMY4 SAPCD2 SGO1 SHCBP1 SKA1 SKA3 SMC1B SPAG5 SPC24 SPC25 STIL STMN1 SUV39H1 TACC3 TCF19 TEDC2 TK1 TOP2A TP73 TPX2 TRAIP TRIP13 TROAP TTK TYMS UBE2C UBE2T UHRF1 WDR62 XRCC2 ZNF367 ZNF695 ZWINT

Column: CAS-116-3066-s009.xlsx-Mast_UTDA_genes-PAAD
Genes (160): ANLN ASF1B ASPM AURKA AURKB BATF BIRC5 BLM BRIP1 BUB1 BUB1B C5orf34 CAPG CCNA2 CCNB1 CCNB2 CCNE1 CDC20 CDC25C CDC45 CDCA2 CDCA5 CDCA7 CDCA8 CDK1 CDKN3 CDT1 CENPA CENPE CENPF CENPH CENPI CENPK CENPM CENPU CENPW CEP55 CIP2A CKAP2 CKAP2L CKS2 CLSPN DDIAS DEPDC1 DEPDC1B DIAPH3 DLGAP5 DTL E2F1 E2F2 E2F7 E2F8 ECT2 ERCC6L ESCO2 ESPL1 EXO1 FAM111B FOXM1 GINS1 GINS2 GINS4 GPR19 GTSE1 H3C8 HASPIN HJURP HMMR HROB IQGAP3 ITGB4 KIF11 KIF14 KIF15 KIF18A KIF18B KIF20A KIF20B KIF23 KIF2C KIF4A KIFC1 KNL1 KREMEN2 LMNB1 MAD2L1 MCM10 MCM2 MCM6 MELK MESP2 MKI67 MND1 MTFR2 NCAPG NCAPH NDC80 NEIL3 NEK2 NUF2 NUSAP1 OIP5 ORC1 ORC6 PARPBP PBK PCLAF PIF1 PIMREG PKMYT1 PLK1 PLK4 POC1A POLQ PRC1 PRR11 PTPN7 PTTG1 RACGAP1 RAD51 RAD51AP1 RAD54L RDM1 RHOH RIBC2 RMI2 RRM2 RUMY1 RUMY2 RUMY3 RUMY4 SAPCD2 SGO1 SGO2 SHCBP1 SKA1 SKA3 SMC1B SPAG5 SPC24 SPC25 STIL STMN1 TACC3 TEDC2 TICRR TK1 TOP2A TPX2 TRIP13 TROAP TTK UBE2C UBE2T UHRF1 WDHD1 WDR62 XRCC2 ZNF695 ZWINT

Column: CAS-116-3066-s009.xlsx-Mast_UTDA_genes-SKCM
Genes (155): ANLN APOBEC3B ARHGAP11A ASF1B ASPM AURKA AURKB BATF BIRC5 BLM BRCA2 BRIP1 BUB1 BUB1B CCNA2 CCNB1 CCNB2 CDC20 CDC25A CDC25C CDC45 CDC6 CDCA2 CDCA5 CDCA8 CDK1 CDKN3 CDT1 CENPA CENPE CENPF CENPI CENPK CENPL CENPM CENPW CEP55 CHAF1B CHEK1 CIP2A CKAP2L CKS2 CLSPN DDIAS DEPDC1 DEPDC1B DIAPH3 DLGAP5 DTL E2F1 E2F7 EME1 ERCC6L ESCO2 EXO1 FAM111B FANCB FANCI FEN1 FOXM1 GINS1 GINS2 GINS4 GPR19 GTSE1 HASPIN HJURP HMMR INCENP IQGAP3 ITGAX KIF11 KIF14 KIF15 KIF18A KIF18B KIF20A KIF23 KIF24 KIF2C KIF4A KIFC1 KNL1 LMNB1 MAD2L1 MCM10 MCM2 MCM3 MCM5 MCM6 MELK MKI67 MND1 MYBL2 NCAPG NCAPG2 NCAPH NDC80 NEIL3 NEK2 NUF2 NUSAP1 OIP5 ORC1 ORC6 PBK PCLAF PCNA PIF1 PIMREG PKMYT1 PLK1 POC1A PRR11 PSRC1 PTPN7 PTTG1 RAD51 RAD51AP1 RAD54L RDM1 RECQL4 RFC3 RFC4 RHOH RRM2 SGO1 SGO2 SHCBP1 SKA1 SKA3 SMC1B SPAG5 SPC24 SPC25 STMN1 TACC3 TEDC2 TICRR TK1 TOP2A TPX2 TRIP13 TROAP TTK TYMS UBE2C UBE2T UHRF1 WDHD1 XRCC2 ZNF367 ZNF695 ZWILCH ZWINT

Column: CAS-116-3066-s009.xlsx-Mast_UTDA_genes-LGG
Genes (129): APOBEC3B ARHGAP11A ASF1B ASPM AURKA AURKB BIRC5 BLM BRCA2 BRIP1 BUB1 BUB1B CAPG CCDC15 CCNB2 CCNE2 CDC20 CDC25A CDC25C CDC45 CDCA2 CDCA7 CDCA8 CDK1 CENPA CENPE CENPF CENPH CENPI CENPK CENPM CENPU CEP55 CHEK1 CKAP2L CKS2 DDIAS DEPDC1 DEPDC1B DLGAP5 DTL E2F2 E2F7 E2F8 EME1 ERCC6L ESCO2 ESPL1 EXO1 EZH2 FAM111B FANCD2 FANCI FOXM1 GINS1 GINS2 GINS4 GTSE1 H3C8 HASPIN HJURP HMMR HROB IQGAP3 KIF11 KIF14 KIF15 KIF18A KIF18B KIF20A KIF23 KIF2C KIF4A KIFC1 KNL1 LMNB1 MCM10 MCM2 MCM5 MELK MKI67 MND1 MTFR2 MYBL2 NCAPG NCAPG2 NCAPH NDC80 NEIL3 NUF2 NUSAP1 OIP5 ORC1 PBK PCLAF PCNA PIMREG PKMYT1 POLE2 PRR11 PTPN7 RAD51 RAD51AP1 RHOH RRM2 SAPCD2 SGO1 SKA1 SKA3 SMC4 SPC24 SPC25 TACC3 TCF19 TICRR TK1 TOP2A TP73 TPX2 TROAP TTK TYMS UBE2C UHRF1 WDR76 XRCC2 ZNF367 ZNF724 ZWINT

Column: CAS-116-3066-s009.xlsx-Mast_UTDA_genes-ESCA
Genes (105): ANLN APOBEC3B ARHGAP11A ASPM ATAD2 ATAD5 AURKA BLM BRCA2 BRIP1 BUB1 BUB1B CCNB2 CCNE1 CDC25C CDC6 CDCA2 CDK1 CDKN3 CENPA CENPE CENPF CENPI CENPL CEP55 CIP2A CKAP2 CKAP2L CLSPN DDIAS DEPDC1 DEPDC1B DLGAP5 DTL E2F7 ECT2 ERCC6L ESCO2 EXO1 FANCB FOXM1 GINS4 GPR19 H3C8 HASPIN HELLS HMMR IQGAP3 ITGB4 KIF11 KIF14 KIF18A KIF18B KIF20A KIF20B KIF23 KIF24 KIF2C KIF4A KNL1 KREMEN2 MAD2L1 MCM10 MCM2 MKI67 MTFR2 MYBL2 NCAPH NDC80 NEK2 NUF2 PCLAF PIMREG PKMYT1 PLK1 PRR11 RAD51AP1 RDM1 RFC3 RRM2 RUMY1 RUMY2 RUMY4 SAPCD2 SGO1 SGO2 SKA3 SMC1B SMC2 SPAG5 STIL TK1 TOP2A TPX2 TRIP13 TTK UBE2C UBE2T UHRF1 WDHD1 WDR62 XRCC2 ZNF367 ZNF695 ZNF724

Column: CAS-116-3066-s009.xlsx-Mast_UTDA_genes-KIRC
Genes (93): ANLN ASF1B ASPM AURKB BATF BIRC5 BRCA2 BRIP1 BUB1 CCNB2 CDC25C CDC45 CDC6 CDCA2 CDCA7 CDKN3 CDT1 CENPA CENPE CENPF CENPI CENPK CENPM CENPU CEP55 CKAP2L CLSPN DEPDC1 DLGAP5 DTL E2F1 E2F2 E2F7 E2F8 EME1 ESCO2 EXO1 FAM111B FOXM1 GINS2 GPR19 GTSE1 H3C8 HJURP IQGAP3 ITGAX KIF14 KIF18A KIF18B KIF20A KIF4A KIFC1 KREMEN2 MCM10 MELK MKI67 MYBL2 NCAPG NCAPH NDC80 NEIL3 NEK2 NUF2 NUSAP1 OIP5 PBK PCLAF PIMREG PKMYT1 POLQ PRR11 PTTG1 RDM1 RHOH RRM2 RUMY3 RUMY4 SKA1 SKA3 SMC1B SPC24 SPC25 TLCD3B TOP2A TP73 TPX2 TRIP13 TROAP TTK TYMS UBE2C UHRF1 XRCC2

Column: CAS-116-3066-s009.xlsx-Mast_UTDA_genes-KIRP
Genes (77): ANLN ASF1B ASPM AURKB BIRC5 BRIP1 BUB1 CDC25C CDC45 CDC6 CDCA2 CDCA7 CDT1 CENPA CENPF CENPU CEP55 CKAP2L DEPDC1 DLGAP5 DTL E2F1 E2F2 E2F7 E2F8 EME1 ESCO2 EXO1 FAM111B FANCA GINS2 H3C8 HJURP IQGAP3 ITGAX ITGB4 KIF14 KIF18B KIF20A KIF4A KIFC1 MCM10 MELK MESP2 MKI67 MYBL2 NCAPG NCAPH NEIL3 NEK2 NUF2 OIP5 PAQR4 PBK PCLAF PIMREG PKMYT1 PRR11 PTTG1 RDM1 RIBC2 RRM2 RUMY3 SKA1 SKA3 SMC1B SPC24 TEDC2 TLCD3B TOP2A TP73 TPX2 TRIP13 TTK TYMS UBE2C UHRF1

Column: CAS-116-3066-s009.xlsx-Mast_UTDA_genes-TGCT
Genes (77): ANLN APOBEC3B ARHGAP11A ASPM AURKB BATF BLM CAPG CCNA2 CCNB1 CCNF CDC6 CDCA4 CDCA7 CDT1 CENPA CENPF CENPI CHEK1 CHEK2 DLGAP5 ECT2 ERCC6L EXO1 FAM111B FANCB FOXM1 GINS4 GPR19 H3C8 HELLS HJURP ITGAX ITGB4 KIF14 KIF18B KIF20A KIF4A LMNB1 MCM10 MCM2 MCM3 MCM4 MCM5 MCM6 MCM7 MKI67 MYBL2 NEIL3 NUSAP1 ORC1 PAQR4 PARPBP PCNA PIF1 PIMREG POLE2 PRR11 RAD51AP1 RHNO1 RHOH RRM2 RUMY3 SAPCD2 SKA3 SPC24 SPC25 TCF19 TICRR TK1 UBE2C UBE2T UHRF1 WDHD1 XRCC2 ZNF695 ZNF724

Column: CAS-116-3066-s009.xlsx-Mast_UTDA_genes-KICH
Genes (49): ANLN APOBEC3B ARHGAP11A ASF1B ASPM AURKA BIRC5 BUB1 BUB1B CCDC34 CCNB2 CDC25C CDCA2 CDT1 CENPA CENPE CENPF CENPM CENPU CEP55 CKAP2L DEPDC1 DLGAP5 E2F1 E2F8 FAM111B FOXM1 GINS2 GTSE1 H3C8 KIF20A KIF4A MAD2L1 MELK MKI67 MND1 NCAPG NEIL3 PAQR4 PBK RACGAP1 RMI2 SAPCD2 SKA1 SMC1B TOP2A TPX2 TTK UBE2C

Column: CAS-116-3066-s009.xlsx-Mast_UTDA_genes-PRAD
Genes (50): ASF1B ASPM BIRC5 BUB1 BUB1B CDC20 CDC25C CDC45 CDCA5 CENPA CENPF CENPM CEP55 CKAP2L DEPDC1B DLGAP5 EXO1 FAM111B GTSE1 HJURP HMMR IL5RA KIF20A KIF4A KIFC1 MELK MKI67 MYBL2 NCAPG NCAPH NEIL3 NEK2 PBK PCLAF PIMREG PKMYT1 RDM1 RRM2 SAPCD2 SGO1 SKA1 SKA3 SPC24 SPC25 TK1 TOP2A TPX2 TTK UBE2C ZNF695

Column: CAS-116-3066-s009.xlsx-Mast_UTDA_genes-THCA
Genes (34): ASF1B BRIP1 BUB1 BUB1B CDC45 CDT1 CENPF CENPM CENPU CKS2 DEPDC1B DLGAP5 E2F1 FAM111B GINS2 IQGAP3 ITGB4 KIF20A KIF4A MCM4 MELK MND1 PBK PCLAF PIMREG PKMYT1 RDM1 RMI2 SKA3 TK1 TOP2A TYMS UHRF1 ZNF695

Column: CAS-116-3066-s012.xlsx-Sheet1-Supplementary_Table_S10
Genes (6): ANKRD22 HMGA1 PHLDA2 SDC1 SOWAHB ST14

Column: CAS-116-3066-s012.xlsx-Sheet1-Unnamed_1
Genes (15): ABRACL ANKRD22 COX6B2 FGF11 HMGA1 IRF6 JUP KRT19 MZT2A PHLDA2 PODXL2 RAET1G SOWAHB SOWAHC ST14

Column: CAS-116-3066-s012.xlsx-Sheet1-Epithelial_UTDA_genes_with_cancer_hypomethylation_and_age_hypermethylation_in_four_tissues_and_their_correspondent_cancers_Figure_5C
Genes (15): CLDN1 CXCL1 EPHA2 FUT4 GRB7 ITGA2 LAMB3 LRRC8E PARD6B PERP SDC1 SEL1L3 SERPINB5 TACSTD2 ZNF750

Column: CAS-116-3066-s012.xlsx-Sheet1-Unnamed_3
Genes (28): C19orf33 CDCP1 CLDN1 CXCL1 EFNA1 EPHA2 FUT4 GFPT1 GNG4 GRB7 IRF6 ITGA2 JUP LAMB3 LIPG LRRC8E NUAK2 PARD6B PERP PHLDA2 PLBD1 PODXL2 RIPK4 SDC1 SEL1L3 SERINC5 SLC44A3 ZNF750

Column: CAS-116-3066-s011.xlsx-Sheet1-Unnamed_1
Genes (30): ABCA12 ANKRD22 EFNA3 ESPL1 F12 HMGA1 KREMEN2 KRT19 LAMB3 LIPM LRRC8E MAB21L4 MEX3A MMP7 NECTIN4 PERP PHLDA2 PLEKHN1 POF1B S100A11 SACK1H SDC1 SERPINB5 SFN SLC2A1 SPTSSB TACSTD2 TLCD1 TNS4 TUBA1C
